Paper: PMC4190011
Source: Rummagene, which extracts columns of genes from supplementary tables. Genes are given as human symbols even where the study used another organism, and not in the table's order.

Column: v1.xml-Table_1-Closestgene
Genes (6): CUX2, TBX5, GJA1, CAND2, ZHX2, NEURL1
